Paper: PMC5136291
Gene lists read by software from the paper's tables and supplementary files (Rummagene). Names were converted to human gene symbols, whatever the organism studied; row order is not kept.

Column: ejhg2016113x1.doc-21-Gene
Caption: Click here for additional data file
Genes (28): ALDH18A1 ALDH1B1 ALDH2 ALDH4A1 ALDH9A1 ARG2 ASL ASS1 CKMT2 CPS1 DAO GAMT GATM GLUD1 GLUL GOT1 GOT2 LAP3 NAGS NOS1 NOS2 NOS3 OAT ODC1 P4HA1 P4HA2 P4HA3 PYCR1

Column: ejhg2016113x1.doc-22-Gene
Caption: Click here for additional data file
Genes (18): ALDH18A1 ALDH2 ALDH4A1 ALDH9A1 ASS1 CPS1 DAO GAMT GATM GLUL GOT2 LAP3 NOS1 NOS2 NOS3 P4HA1 P4HA3 PYCR1

Column: ejhg2016113x1.doc-23-Gene
Caption: Click here for additional data file
Genes (8): ALDH1B1 ALDH9A1 CPS1 GOT2 NOS1 P4HA1 P4HA2 PYCR1

Column: ejhg2016113x1.doc-24-Gene
Caption: Click here for additional data file
Genes (8): ALDH1B1 CPS1 GATM GLUD1 NOS1 OAT P4HA3 PRODH2
